Paper: PMC6775189
Source: Rummagene, which extracts columns of genes from supplementary tables. Genes are given as human symbols even where the study used another organism, and not in the table's order.

Column: fonc-09-00963.nxml--Name
Caption: of genetic and epigenetic alterations have been identified in GBM that influence patient prognosis (**Table 1**)  Commonly identified genetic alterations in GBMEPHA3EGFRMGMTCDKN2APTENPIK3CAPDGFRAIDH1MDM2METSF/HGFVEGF
Genes (11): CDKN2A, EGFR, EPHA3, IDH1, MDM2, MET, MGMT, PDGFRA, PIK3CA, PTEN, VEGFA
